Paper: PMC12638284 (part 2 of 2)
Source: Rummagene, which extracts columns of genes from supplementary tables. Genes are given as human symbols even where the study used another organism, and not in the table's order.

Column: ACER-49-2470-s006.xlsx-Sheet1-Unnamed_10
Genes (1638): A1BG, A1CF, A2M, AADAT, AAMDC, AARS1, AASS, ABAT, ABCA9, ABCB11, ABCC2, ABCD3, ABCE1, ABCF1, ABHD10, ABHD14B, ABI2, ACAA1, ACAA2, ACAD10, ACAD11, ACAD8, ACAD9, ACADL, ACADM, ACADS, ACADSB, ACADVL, ACAT2, ACBD5, ACIN1, ACMSD, ACO1, ACO2, ACOT13, ACOT2, ACOT8, ACOX1, ACOX2, ACOX3, ACP1, ACP2, ACP5, ACP6, ACSF2, ACSF3, ACSL1, ACSL4, ACSL5, ACSM1, ACSM5, ACSS2, ACSS3, ACTB, ACTC1, ACTG1, ACTN1, ACTN4, ACTR1A, ACTR2, ACTR3, ACY1, ADH1A, ADH4, ADH5, ADH6, ADHFE1, ADI1, ADIRF, ADK, ADRM1, ADSL, ADSS1, AFDN, AFG3L2, AFM, AGL, AGMAT, AGT, AGXT, AGXT2, AHCY, AHNAK, AHSG, AIF1, AIFM1, AIFM3, AIMP1, AIMP2, AK2, AK3, AK4, AKAP12, AKR1A1, AKR1B1, AKR1B10, AKR1C1, AKR1C4, AKR1D1, AKR7A3, AKR7L, ALAD, ALB, ALCAM, ALDH16A1, ALDH1A1, ALDH1B1, ALDH1L1, ALDH2, ALDH3A2, ALDH4A1, ALDH5A1, ALDH6A1, ALDH7A1, ALDH8A1, ALDH9A1, ALDOA, ALDOB, ALDOC, ALG2, ALG5, ALK, ALYREF, AMACR, AMBP, AMDHD1, AMPD2, AMT, ANP32A, ANP32B, ANPEP, ANXA1, ANXA2, ANXA4, ANXA5, ANXA6, ANXA7, AOC1, AOX1, AP2A2, AP2B1, AP2M1, APCS, APEH, APEX1, APMAP, APOA1, APOA2, APOC2, APOD, APOH, APRT, ARCN1, ARF3, ARF4, ARF6, ARFGAP2, ARFGAP3, ARG1, ARHGAP1, ARHGDIA, ARHGDIB, ARL6IP1, ARL6IP5, ARPC1B, ARPC2, ARPC3, ARPC4, ARRB1, AS3MT, ASAH1, ASGR1, ASL, ASPA, ASPDH, ASPH, ASPSCR1, ASS1, ATIC, ATL2, ATL3, ATOX1, ATP1A1, ATP1B1, ATP2A2, ATP5F1A, ATP5F1B, ATP5F1C, ATP5F1D, ATP5F1E, ATP5IF1, ATP5ME, ATP5MG, ATP5PB, ATP5PD, ATP5PF, ATP6V1B2, ATRN, AUH, AZGP1, AZU1, BAAT, BASP1, BBOX1, BCAP31, BCAS2, BCAT2, BCKDHB, BCLAF1, BCO2, BDH1, BDH2, BGN, BHMT, BHMT2, BID, BLMH, BLVRB, BPHL, BPI, BRI3BP, BSG, BTD, BTF3L4, BUB3, C1QBP, C1R, C1S, C2, C2orf72, C3, C5, C6, CA1, CA14, CA2, CA8, CALD1, CALM1, CALR, CALU, CAMK2D, CAMP, CANX, CAP1, CAPN5, CAPZA1, CAPZA2, CAPZB, CARHSP1, CARS1, CARS2, CASP6, CASP7, CAST, CAT, CAVIN1, CAVIN2, CBR1, CBR4, CBS, CBX1, CBX3, CCAR1, CCDC90B, CCS, CCT2, CCT3, CCT4, CCT5, CCT6A, CCT7, CCT8, CD163, CD36, CD59, CD81, CDA, CDC37, CDC42, CDKN2AIP, CDV3, CES1, CES2, CFDP1, CFH, CFHR5, CFI, CFL1, CFL2, CGN, CHCHD10, CHCHD2, CHCHD3, CHCHD4, CHCHD7, CHDH, CHI3L1, CHID1, CHIT1, CHMP4B, CHMP5, CIAO1, CIRBP, CISD2, CKB, CLCC1, CLEC3B, CLIC1, CLIC2, CLIC4, CLINT1, CLPP, CLTA, CLTB, CLTC, CLU, CLYBL, CMAS, CMBL, CMC1, CNBP, CNDP2, CNN3, CNOT12, CNPY3, COBLL1, COL1A1, COL1A2, COL6A1, COL6A3, COMT, COPB2, COPE, COPG1, COQ8A, CORO1B, CORO1C, COTL1, COX17, COX5B, COX7A1, COX7C, COXFA4, CP, CPNE3, CPOX, CPPED1, CPS1, CRAT, CRELD2, CRIP2, CRISP3, CRK, CROT, CRP, CRYL1, CRYM, CRYZ, CS, CSAD, CSDE1, CSNK2B, CSRP1, CSRP2, CST3, CSTB, CTBS, CTCFL, CTH, CTNNA1, CTNNB1, CTNND1, CTPS2, CTSA, CTSB, CTSC, CTSH, CTSZ, CTTN, CUL5, CUTA, CYB5A, CYB5B, CYB5R3, CYP17A1, CYP1A1, CYP27A1, CYP2C18, CYP2C8, CYP2C9, CYP2D6, CYP2E1, CYP2J2, CYP39A1, CYP3A7, CYP4F12, CYP4V2, CYP8B1, D2HGDH, DAO, DARS1, DAZAP1, DBI, DBNL, DBT, DCAF11, DCN, DCPH1, DCTD, DCTN2, DCXR, DDAH1, DDAH2, DDB1, DDC, DDOST, DDRGK1, DDT, DDX17, DDX39B, DDX3X, DECR1, DECR2, DEK, DERA, DHCR24, DHCR7, DHFR, DHPS, DHRS1, DHRS11, DHRS4, DHRS7, DHX9, DKC1, DLAT, DLD, DLST, DMAP1, DMGDH, DNAJA1, DNAJA2, DNAJB11, DNAJC2, DNAJC3, DNPEP, DONSON, DPP3, DPP4, DPP8, DPP9, DPY30, DPYD, DPYS, DPYSL2, DSTN, DTD2, DYNLL2, ECHDC1, ECHDC2, ECHDC3, ECHS1, ECI1, ECI2, ECSIT, EDF1, EDN2, EEA1, EEF1A1, EEF1B2, EEF1D, EEF1G, EEF2, EFHD2, EFTUD2, EHHADH, EIF1AX, EIF1B, EIF2S2, EIF2S3, EIF3A, EIF3B, EIF3D, EIF3G, EIF3I, EIF3J, EIF4A3, EIF4B, EIF4E, EIF4EBP1, EIF4G1, EIF4G2, EIF4H, EIF5, EIF5A, EIF6, ELAVL1, ELOB, ELOC, EML2, EML4, ENO1, ENOSF1, ENPEP, ENPP1, ENTPD5, EPAS1, EPB41, EPB41L2, EPHX1, EPHX2, EPN1, EPRS1, EPS8L2, ERAP1, ERC1, ERH, ERI3, ERLIN1, ERLIN2, ERO1A, ERP29, ERP44, ESD, ESPN, ESYT1, ETFA, ETFB, ETFDH, ETHE1, EWSR1, EZR, F11R, F12, F2, F9, FABP1, FABP4, FABP5, FAH, FAHD1, FAHD2A, FAM120A, FAM162A, FASN, FBP1, FBP2, FCGR1A, FCN2, FDPS, FDX1, FECH, FERMT2, FGA, FGB, FGG, FGGY, FH, FIS1, FKBP11, FKBP1A, FKBP2, FKBP3, FKBP4, FLNB, FLNC, FMO3, FMO5, FN1, FN3KRP, FNTB, FSCN1, FTCD, FTHL17, FUCA1, FUOM, FUS, G3BP1, G3BP2, G6PD, GALE, GALK1, GALK2, GALM, GALNS, GALT, GAMT, GANAB, GANC, GAPDH, GART, GAS2, GATM, GBE1, GC, GCAT, GCDH, GCHFR, GCKR, GCLC, GCN1, GCSH, GDA, GDI1, GDI2, GFM1, GFPT1, GFUS, GGACT, GGCT, GGH, GGT5, GJB1, GK2, GLA, GLB1, GLDC, GLO1, GLOD4, GLOD5, GLRX, GLRX3, GLRX5, GLS2, GLUL, GLYAT, GMFG, GMPPA, GMPPB, GMPR2, GNAI2, GNB1, GNB2, GNG5, GNMT, GNPDA1, GNPDA2, GNPNAT1, GOLGA5, GORASP2, GOT1, GOT2, GPAM, GPD1, GPD1L, GPHN, GPHRA, GPI, GPT, GPX1, GPX3, GPX4, GRB2, GRHPR, GRN, GRPEL1, GRSF1, GSPT1, GSR, GSS, GSTA2, GSTA3, GSTK1, GSTM3, GSTM4, GSTO1, GSTP1, GSTT1, GSTZ1, GUSB, GYG1, GYS1, GYS2, H1-0, H1-10, H1-2, H2AC1, H2BC17, H6PD, HAAO, HACD3, HACL1, HACL2, HADH, HADHA, HADHB, HAGH, HAO1, HAO2, HARS1, HARS2, HBB, HBZ, HDAC6, HDDC3, HDGF, HDHD2, HDLBP, HEBP1, HEBP2, HEXA, HEXB, HGD, HIBADH, HIBCH, HINT1, HINT2, HMBS, HMGA1, HMGCL, HMGCS1, HMGCS2, HMGN1, HMGN4, HMOX1, HNRNPA1, HNRNPA2B1, HNRNPA3, HNRNPAB, HNRNPC, HNRNPD, HNRNPDL, HNRNPF, HNRNPH1, HNRNPH2, HNRNPH3, HNRNPK, HNRNPL, HNRNPM, HNRNPR, HNRNPU, HNRNPUL1, HNRNPUL2, HOGA1, HOOK3, HP, HP1BP3, HPD, HPRT1, HPX, HRAS, HRG, HSBP1, HSD11B1, HSD17B10, HSD17B12, HSD17B13, HSD17B14, HSD17B4, HSD17B6, HSD17B8, HSDL2, HSP90AA1, HSP90AB1, HSP90B1, HSPA4, HSPA5, HSPA8, HSPA9, HSPB1, HSPB6, HSPD1, HSPH1, HYI, HYOU1, IAH1, IDE, IDH2, IDI1, IDO2, IER3IP1, IFI30, IFITM10, IGFALS, ILF2, ILF3, IMMT, IMPDH2, INMT, IQGAP2, ISCA2, ISG15, ISOC1, ISOC2, ITGA1, ITGB1, ITGB6, ITIH1, ITIH2, ITIH3, ITIH4, ITPA, ITPRID2, IVD, IYD, JMJD6, KARS1, KATNAL2, KHK, KHSRP, KLKB1, KMO, KNG1, KPNB1, KRIT1, KYAT3, KYNU, LACTB, LACTB2, LAMP1, LAMP2, LAMTOR2, LAP3, LARS1, LASP1, LDHA, LDHD, LGALS3BP, LGMN, LHPP, LMAN1, LMAN2, LMNA, LMNB1, LMNB2, LONP1, LPCAT3, LPGAT1, LRG1, LRP1, LRPAP1, LRPPRC, LRRC47, LRRC59, LRRFIP1, LSM2, LSM6, LSM8, LSP1, LSS, LTA4H, LTF, LUM, LYPLA1, LYPLAL1, LZIC, MACROD1, MAGOHB, MAN2C1, MANF, MAOA, MAOB, MAP4, MAPK1IP1L, MARCKS, MAT1A, MAT2A, MAT2B, MATR3, MAVS, MBL2, MBNL1, MCAT, MCCC1, MCCC2, MCFD2, MCTS1, MDH1, MDH2, ME1, ME2, MECR, MED17, MEMO1, MESD, MGLL, MGST1, MGST2, MGST3, MIF, MIX23, MLEC, MLYCD, MMUT, MOCS2, MOGS, MPC2, MPI, MPST, MRC1, MRPL10, MRPL12, MRPL15, MRPL21, MRPL3, MRPL39, MRPL49, MRPS31, MRS2, MSMO1, MSN, MSRA, MST1, MT-ATP8, MT-CO2, MT-ND5, MT1X, MT2A, MT3, MTAP, MTCH2, MTDH, MTHFD1, MTHFS, MTPN, MTREX, MTTP, MVD, MVK, MVP, MYDGF, MYH9, MYL12A, MYL6, MYLK, MYO1B, MYO1C, MYO5A, NAAA, NACA, NADK2, NAE1, NAGA, NAGK, NAGLU, NAMPT, NANS, NAP1L4, NAPA, NAPRT, NARS1, NARS2, NASP, NAXD, NAXE, NDRG2, NDUFA10, NDUFA11, NDUFA2, NDUFA5, NDUFA7, NDUFA8, NDUFA9, NDUFAB1, NDUFB1, NDUFB10, NDUFB11, NDUFB3, NDUFB8, NDUFB9, NDUFS1, NDUFS2, NDUFS3, NDUFS6, NDUFV1, NDUFV2, NECTIN2, NENF, NFS1, NFU1, NHERF1, NHERF2, NIPSNAP1, NIT1, NIT2, NLN, NME1, NME2, NME4, NMRAL1, NMT1, NNT, NOLC1, NOP58, NPC2, NPEPPS, NPL, NPM1, NQO1, NQO2, NRDC, NSDHL, NSFL1C, NT5C, NT5C2, NT5E, NUCB1, NUCB2, NUCKS1, NUCLEOLIN, NUDC, NUDT12, NUDT16, NUDT21, NUDT5, NUDT9, NUTF2, OAT, OCLN, OGDH, OGDHL, OGFR, OLA1, OPLAH, OSTC, OTC, OXSM, P4HB, PA2G4, PABPC1, PABPC4, PACSIN3, PAFAH1B2, PAH, PAICS, PALM2AKAP2, PALM3, PALMD, PAOX, PAPSS2, PARK7, PARS2, PAWR, PC, PCBD1, PCBP1, PCBP2, PCCA, PCCB, PCK1, PCK2, PCNP, PCYOX1, PCYT2, PDAP1, PDCD11, PDCD5, PDCD6, PDHA1, PDHB, PDHX, PDIA3, PDIA4, PDIA5, PDIA6, PDLIM1, PDLIM2, PDLIM5, PDPR, PDXK, PDXP, PDZK1, PEA15, PEBP1, PECR, PEPD, PFAS, PFDN5, PFKFB1, PFKL, PFKP, PFN1, PFN3, PGAM5, PGD, PGK1, PGLS, PGM1, PGM2, PGM3, PGP, PGRMC1, PGRMC2, PHB1, PHB2, PHF5A, PHGDH, PHPT1, PHYH, PHYHD1, PIN1, PIN4, PIPOX, PIR, PITRM1, PKLR, PKM, PLBD1, PLCH1, PLEKHA6, PLG, PLIN4, PLS3, PMM2, PMPCA, PMPCB, PNP, PNPO, PNPT1, POLDIP2, POLR2E, PON1, PON2, PON3, POR, PPA1, PPA2, PPCDC, PPIB, PPID, PPIF, PPIG, PPIL1, PPIL3, PPM1A, PPM1B, PPP1CB, PPP1R14B, PPP1R7, PPP2R2B, PPP5C, PRCP, PRDX1, PRDX2, PRDX3, PRDX4, PRDX5, PRDX6, PREP, PRKACB, PRKAR1A, PRKAR2A, PRKCSH, PRMT1, PRMT5, PROC, PRPF38B, PRPF8, PRPS1, PRPS2, PRPSAP1, PRPSAP2, PRRC1, PRTN3, PRXL2A, PSAP, PSAT1, PSMA1, PSMA2, PSMA3, PSMA4, PSMA5, PSMA6, PSMA7, PSMB1, PSMB2, PSMB3, PSMB4, PSMB5, PSMB6, PSMB7, PSMB8, PSMC1, PSMC2, PSMC3, PSMC4, PSMC5, PSMC6, PSMD11, PSMD12, PSMD2, PSMD3, PSMD4, PSMD9, PSME1, PSME2, PTBP1, PTER, PTGES2, PTGES3, PTGR2, PTGR3, PTMS, PTPA, PTRH2, PURA, PWP2, PXN, PYGL, PYGM, PYM1, PYROXD2, PYURF, QDPR, QPRT, RAB11B, RAB14, RAB18, RAB1A, RAB1B, RAB2A, RAB5A, RAB5B, RAB5C, RAB6A, RAB7A, RAB9A, RABEP1, RAC1, RACK1, RAD23A, RAD23B, RALA, RALY, RAN, RANBP1, RANBP3, RAP1A, RAP1B, RAP2A, RARS1, RBBP4, RBBP9, RBKS, RBM42, RBM8A, RBMX, RBP1, RBP4, RBP5, RCN1, RCN2, RDH11, RDH16, RDX, REEP5, REEP6, RETSAT, REXO2, RGN, RHOA, RHOC, RIDA, RMDN1, RNASET2, RNF114, RNH1, RNPEP, RORB, RPE, RPL10, RPL10A, RPL11, RPL13, RPL13A, RPL15, RPL18, RPL19, RPL23, RPL23A, RPL24, RPL26, RPL27, RPL27A, RPL30, RPL31, RPL32, RPL34, RPL35, RPL37A, RPL38, RPL4, RPL5, RPL6, RPL7, RPL8, RPLP0, RPLP1, RPLP2, RPN1, RPN2, RPS11, RPS13, RPS14, RPS15, RPS17, RPS19, RPS2, RPS21, RPS24, RPS26, RPS27A, RPS27L, RPS28, RPS3, RPS3A, RPS4X, RPS5, RPS7, RPS8, RPS9, RPSA, RRBP1, RSU1, RTCA, RTN1, RTN3, RTN4, RTRAF, RUVBL1, S100A10, S100A11, S100A6, S100A8, S100A9, SAA4, SAFB, SAR1B, SARDH, SARNP, SARS2, SAT2, SCARB1, SCARB2, SCCPDH, SCG3, SCLY, SCP2, SCPEP1, SCRN2, SCRN3, SCYL3, SDCBP, SDF2L1, SDHA, SDHB, SDR39U1, SDSL, SEC13, SEC14L2, SEC22B, SEC23A, SEC31A, SEC61A1, SEC61A2, SEC61B, SEC61G, SEL1L, SELENBP1, SELENOF, SELENOI, SELENOO, SEPSECS, SERBP1, SERPINA3, SERPINA6, SERPINB1, SERPINB6, SERPINB9, SERPINC1, SERPIND1, SERPING1, SET, SF1, SF3B2, SF3B3, SFN, SFPQ, SFXN1, SGPL1, SGTA, SH3BGRL, SHFL, SHMT1, SHMT2, SHTN1, SIAE, SIRT2, SKIC8, SKP1, SLC16A2, SLC22A1, SLC25A1, SLC25A10, SLC25A11, SLC25A13, SLC25A18, SLC25A20, SLC25A22, SLC25A24, SLC25A3, SLC25A4, SLC25A43, SLC25A6, SLC26A1, SLC27A2, SLC27A5, SLC2A2, SLC38A3, SLC39A14, SLCO1B3, SLIRP, SLTM, SMPDL3A, SMS, SND1, SNRNP70, SNRPA1, SNRPB, SNRPC, SNRPD1, SNRPD2, SNRPD3, SNRPE, SNW1, SNX1, SNX5, SNX9, SOD1, SOD2, SORBS2, SORBS3, SORD, SPART, SPCS2, SPR, SPRYD4, SPTAN1, SPTBN1, SQOR, SRI, SRP14, SRP9, SRPRA, SRPRB, SRRM1, SRRM2, SRSF1, SRSF2, SRSF3, SRSF5, SRSF6, SRSF7, SSB, SSBP1, SSR1, SSR4, ST13, STARD10, STAT1, STEAP3, STIM1, STIP1, STOM, STOML2, STRAP, STT3A, STT3B, STX16, SUB1, SUCLG1, SUCLG2, SULT1C2, SULT2A1, SUMO2, SUOX, SURF4, SYAP1, SYNCRIP, SYNE2, SZT2, TAF10, TAF15, TAGLN, TAGLN2, TALDO1, TANGO2, TARDBP, TARS1, TARS2, TAT, TATDN1, TBC1D13, TBC1D24, TBC1D5, TBCB, TCEAL4, TCP1, TECR, TF, TFG, TFR2, TGFBI, TGM2, TGOLN2, THEM4, THNSL1, THNSL2, THOP1, THRAP3, THUMPD1, TIMM50, TIMM8A, TJP1, TJP2, TKFC, TKT, TLN1, TM9SF2, TMED9, TMEM205, TMEM33, TMOD3, TMT1A, TMT1B, TNC, TNFSF13B, TNS1, TNXB, TOM1, TOMM70, TOR1AIP2, TPD52L2, TPI1, TPK1, TPM1, TPM3, TPM4, TPMT, TPP1, TPP2, TPT1, TRA2A, TRA2B, TRIAP1, TRIM25, TRIM28, TRIM33, TRMT112, TST, TTC36, TTC38, TTPA, TTR, TUBA3C, TUBB, TUBB4A, TUFM, TWF1, TXLNA, TXN, TXN2, TXNDC12, TXNDC17, TXNDC5, TXNL1, TXNRD1, TXNRD2, U2AF1, U2AF2, UBA1, UBA3, UBAP2L, UBE2I, UBE2L3, UBE2L6, UBE2N, UBE2V1, UBQLN1, UBQLN2, UBQLN4, UBXN4, UCHL3, UFM1, UGDH, UGGT1, UGP2, UGT1A1, UGT2A3, UGT2B7, UGT3A1, UPB1, UPF1, UQCRB, UQCRC1, UROC1, UROD, USP14, USP5, VAPA, VAPB, VAT1, VCL, VCP, VDAC1, VDAC2, VDAC3, VIM, VNN1, VPS29, VPS35, VTN, WARS1, WDR1, WDR11, WDR83OS, XDH, XPNPEP1, XRCC5, XRCC6, XYLB, YAF2, YARS1, YBX1, YWHAB, YWHAE, YWHAG, YWHAH, YWHAQ, YWHAZ, ZNF207, ZNF225, ZNF326, ZNF366, ZNF490, ZNRD2, ZYX

Column: ACER-49-2470-s008.xlsx-Sheet1-Regulatory_Network_Analysis_for_Very_Heavy_Drinkers_Baseline_versus_Low_Drinkers_Baseline_for_RNA_Protein
Genes (33): BACH1, DDB2, E2F4, EHMT1, ESR1, ESR2, ESRRA, ESRRG, HNF4A, HNRNPA1, HSF1, HSF2, KDM5A, KLF15, MED1, MYC, MYCN, NFE2L2, NR1I2, NR1I3, NR3C1, NR4A1, PML, PPARA, PPARG, PPARGC1A, SMARCA4, SMYD1, SREBF1, TCF4, TFAM, TP53, ZBTB7B

Column: ACER-49-2470-s012.xlsx-Sirtuin_Signaling-Comparison_of_Sirtuin_Signaling_Pathway
Genes (24): ACADL, ACLY, APP, ATP5F1A, ATP5PF, FOXO1, GADD45A, H3-3B, MAPK1, NDUFA10, NDUFAB1, NDUFB10, NDUFB11, NDUFB8, NDUFS6, NQO1, OTC, PRKDC, RELB, SLC25A6, SOD2, TIMM50, VDAC1, VDAC2

Column: ACER-49-2470-s012.xlsx-Sirtuin_Signaling-Unnamed_10
Genes (32): ACSS2, AKT1, ATP5F1A, CRTC2, FOXO1, GADD45G, H1-0, H1-2, H3-3B, JUN, LDHA, MTOR, MYC, NDUFA10, NDUFA11, NDUFA7, NDUFA8, NDUFAB1, NDUFB8, NDUFB9, NDUFS2, PDHA1, RELA, RRP9, SIRT2, SIRT5, SP1, TIMM50, TIMM8A, TOMM22, TOMM40, TRIM28

Column: ACER-49-2470-s012.xlsx-Sirtuin_Signaling-Unnamed_20
Genes (9): ACLY, ACSS2, AKT1, APEX1, CPS1, IDH2, MYC, NFE2L2, SP1

Column: ACER-49-2470-s004.xlsx-VHD_Base_v_LD_Base-Comparison_of_ESR1_Network_Molecules_and_Epigenetics
Genes (71): ACLY, ACOX1, ADAM17, AHNAK, ALCAM, ALK, ANP32A, AP2B1, AP4M1, ARHGEF11, BIN1, C3, CALD1, CASP6, CCNH, CD55, CDC42SE1, CEBPB, CEMIP2, CHFR, CTH, CTSB, CYP8B1, DCBLD2, DOCK4, DUSP10, ERGIC2, ESR1, FAS, FBXW7, FOXO1, GCSH, GLRX, HACD1, IVL, KCTD6, KPNB1, MADD, MAPK1, MAPT, MCOLN1, MPHOSPH9, NDUFB10, NQO1, PCDHB14, PGLS, POR, PRKACB, PRKAR1A, PRUNE1, PRXL2A, PSAT1, PSMD3, RAB6A, RDX, RELB, RORC, SCUBE2, SH3GLB2, SIRT1, SLC12A4, SMAD2, SP100, SULT1C2, TM4SF1, TMOD3, TNFRSF18, TPM1, UGP2, VPS11, VPS26C

Column: ACER-49-2470-s004.xlsx-VHD_Base_v_LD_Base-Unnamed_10
Genes (42): ABCB1, ANXA3, AP2B1, BCR, BIN1, CD83, COPZ1, CP, DCBLD2, DLG5, DST, ERGIC2, ESR1, FGFR2, HDAC11, IL17RA, LGALS3BP, LIFR, MADD, MCOLN1, MME, NCOA3, NOTCH1, PHLDB1, PIAS1, PLK4, PRKCH, PRR15L, PTTG1IP, SEMA3F, SMC3, STAT5A, TAPBP, TBCD, TC2N, TCF25, TERT, TGFA, TIMM17B, TJP1, TSC2, XBP1

Column: ACER-49-2470-s013.xlsx-Sheet1-Regulatory_Network_Analysis_for_Light_Drinkers_Post_Induction_versus_Baseline_for_RNA_Protein
Genes (273): ACTL6A, AFF4, AHR, APEX1, AR, ARRB1, ATF1, ATF2, ATP2B4, BACH2, BAG1, BCL3, BCL6, BORCS8-MEF2B, BRD4, BTF3, BTG2, BUD23, CALR, CBL, CDC45, CDK7, CDK9, CDKN2A, CDX2, CEBPD, CERS5, CIC, CORO2A, CREB1, CREBBP, CREM, CSF1R, CTNNB1, DACH1, DDIT3, E2F1, E2F4, EBF1, EGR1, EGR2, EGR4, ELK1, ELK3, ELK4, ELL, ELL2, EPAS1, ERCC3, ESR1, ESR2, ESRRG, ETS1, ETV5, EXOSC10, EZH2, FANK1, FEM1A, FLI1, FLNA, FOSL1, FOXA1, FOXA2, FOXA3, FOXD1, FOXD2, FOXL2, FOXO1, FUBP1, GATA4, GATA6, GFI1, GLI1, GTF2E1, GTF2F1, GTF2H1, GTF2I, H2AZ1, HDAC1, HDAC6, HDGF, HIC1, HIF1A, HIPK2, HIVEP2, HLX, HMGA1, HMGB2, HNF1A, HNF1B, HNF4A, HNRNPA2B1, HOXA9, HOXD10, HSF1, HSF2, HTT, ILF2, IPMK, IRF5, IRF8, JUN, JUNB, KCNIP3, KDM5A, KIDINS220, KLF3, KLF4, KLF6, KMT2D, LMNA, LMO1, LOX, MAPK1, MECOM, MECP2, MED1, MEF2C, MEF2D, MITF, MNAT1, MNT, MRTFA, MRTFB, MSL3, MST1R, MTA3, MTBP, MTPN, MXD1, MXI1, MYB, MYC, MYCL, MYCN, NAB2, NCOA1, NCOA5, NCOA6, NCOR1, NCOR2, NFATC3, NFE2L2, NFIX, NFYC, NOTCH3, NOTCH4, NR1H4, NR1I2, NR1I3, NR2F2, NR3C1, NR3C2, NR5A2, NUCKS1, OLIG2, ONECUT1, PCBP1, PDX1, PGR, PHF12, PIAS4, PITX2, POLR2A, POU2F2, PPARA, PPARD, PPARG, PPARGC1A, PRDM16, PRDM2, PRKCB, PSMD10, PTTG1, RB1, RBPJ, RELB, RIF1, RING1, RIPK3, RORC, RPL15, RPL21, RPS20, RPS25, SATB1, SF1, SIN3B, SKI, SMAD3, SMAD4, SMAD5, SMAD7, SMARCA4, SMARCA5, SMURF1, SMYD1, SNAI1, SNCA, SOAT1, SOX2, SP2, SQSTM1, SREBF1, SREBF2, SRF, SRSF1, SRSF2, SSBP2, SSRP1, STAG1, STAT3, STAT4, STAT6, STOX1, SUPT16H, SUPT6H, TAF4B, TAF5, TAF6, TAL1, TAX1BP3, TBL1X, TBL1XR1, TBP, TBX18, TBX5, TCF20, TCF3, TCF4, TFEB, TGFB1I1, TGIF1, THRA, THRB, TP53, TP63, TP73, TRIM27, TRIM28, TRIM33, TRIP4, TSC22D1, TWIST2, USF2, VDR, WASHC1, WBP2, WT1, WWTR1, XBP1, YAP1, YBX1, YBX3, YY1, ZBTB17, ZBTB2, ZDHHC12, ZDHHC2, ZDHHC23, ZDHHC4, ZFAT, ZFP36, ZMIZ1, ZMIZ2, ZNF132, ZNF141, ZNF148, ZNF274, ZNF281, ZNF354A, ZNF366, ZSCAN26

Column: ACER-49-2470-s007.xlsx-MYC_Netowk_Comparison-MYC_Network_Light_Post_Induction_vs_Light_Baseline
Genes (88): ABCF1, ABCF3, ACAN, ACTN1, ADIPOR1, AIMP2, AKT1, ALB, ALCAM, ARF3, ATP6V0B, BCL6, BZW2, CASP1, COL1A1, CYP2C9, DDX21, DDX5, EGR1, EIF2B4, EIF4EBP1, EPHA2, EXOSC7, EZR, FASLG, FBN1, FECH, FN1, FOXA2, GADD45G, GATA6, GDI1, GNPAT, GOLGA2, GTF2B, H2AZ1, HADHA, HAMP, HNRNPAB, HSPA14, HSPE1, INHBA, ITM2B, JUN, KLF6, LAMB3, LDHA, MAT2A, MYC, NDRG2, NOLC1, NOP56, NOP58, NUCLEOLIN, ODC1, PAICS, PDHA1, PIAS1, PKLR, PNO1, PPP2CA, PRDM1, RAB40B, RARS1, RB1, RHOB, RPL13, RPL15, RPL18, RPS27L, RPS5, SAE1, SARDH, SERINC3, SERPINE1, SGK1, SHMT2, SIRT2, SLC16A3, SLC3A2, SUMO3, TCF3, TDG, TXNRD1, UBE2S, USP54, YAP1, ZFP36

Column: ACER-49-2470-s007.xlsx-MYC_Netowk_Comparison-MYC_Network_Very_Heavy_Post_Induction_vs_Heavy_Baseline
Genes (101): ABCB9, ABCC3, ABCF1, ABCF2, ACLY, AIMP2, AKT1, AMD1, APEX1, AXL, BCKDHB, BCL2L1, BIN1, CD48, CDC25A, CEBPD, CHKA, COX5B, CSDE1, CSRP2, DDX21, DDX5, EIF2B4, EIF2S2, EIF4EBP1, EPHA2, EZR, FBXO32, FN1, GCK, GCLC, GNPAT, GTF2B, HAMP, HES1, HIVEP2, HNRNPA2B1, HNRNPAB, HNRNPD, HSPA14, HSPE1, ID1, IDH2, IFI16, IFIT1, IRF9, ITGB5, KLF6, LAMB3, LIMA1, MAP4K1, MAPK3, MAT2A, MCL1, MGAT1, MYC, NFE2L2, NOLC1, NR4A2, NRP1, NUCLEOLIN, NUDT21, ODC1, PA2G4, PAICS, PDCD4, PNO1, PPID, PPP2CA, PRDX2, PTBP1, RHOB, RPL11, RPL15, RPLP1, RPS19, RPS27A, RPS28, SERINC3, SLC16A1, SLC16A3, SLC3A2, SRM, SRSF1, SRSF2, TAT, TCF3, TERT, TES, THOP1, TIAM1, TNFRSF10B, TNS3, TP53, TPD52, TSC2, TXN, TXNRD1, VEGFA, YTHDC1, ZFP36

Column: ACER-49-2470-s005.xlsx-Sheet1-Regulatory_Network_Analysis_for_Very_Heavy_Drinkers_Post_Induction_versus_Very_Heavy_Drinkers_Baseline_for_RNA_Protein
Genes (316): ACO1, ACTL6A, AFF1, AFF4, APEX1, APOE, ATF2, ATF3, ATF4, ATF5, ATF6, ATN1, ATP2B4, BACH1, BACH2, BCL6, BCL6B, BRCA1, BRD4, BTF3, CALR, CAMK4, CBFA2T2, CCAR1, CCND1, CDC45, CDK9, CDKN2A, CEBPA, CEBPB, CIC, CKAP4, CLOCK, CORO2A, CREB1, CREM, CSF1R, CTNNB1, CUX1, DACH1, DDIT3, DEAF1, DTX1, E2F1, E2F3, E2F4, ECSIT, EGR1, EHMT1, ELF4, ELK1, ELL2, ENO1, EP300, EPAS1, ESR1, ESR2, ESRRA, ESRRG, ETS1, ETV5, ETV6, FANCA, FANCC, FANCE, FANCF, FANCG, FANCL, FERD3L, FOS, FOSL1, FOXA1, FOXA2, FOXM1, FOXO1, FOXO3, FOXO4, GATA1, GATA4, GFI1, GLI1, GMNN, GRHL2, GTF2B, GTF2E1, GTF2F1, GTF2H4, HDAC1, HEXIM1, HIC1, HIF1A, HIPK1, HMGA1, HMGB2, HNF1A, HNF1B, HNF4A, HNRNPA1, HNRNPF, HOXA10, HOXA5, HOXA9, HOXB7, HOXB8, HSF1, HSF2, HTT, ID3, IRF1, IRF2, IRF3, IRF5, IRF7, IRF8, JUN, JUNB, KDM5B, KEAP1, KHDRBS1, KLF17, KLF2, KLF3, LMX1A, LMX1B, LOX, LRP8, LYL1, MAD1L1, MAFF, MAFG, MAFK, MAP3K2, MAX, MDM2, MECP2, MED1, MEF2D, MEOX2, MLXIPL, MNT, MRTFA, MRTFB, MSL3, MTBP, MTPN, MXD1, MXI1, MYB, MYC, MYCL, MYCN, MYF6, MYOD1, NACC1, NAT8, NCOA3, NCOA5, NFE2L2, NFKB1, NFKB2, NFKBIA, NME2, NOTCH1, NOTCH3, NPAS1, NPM1, NR0B2, NR1D1, NR1H4, NR1I3, NR3C1, NR5A2, NUCKS1, NUPR1, ONECUT1, PAGR1, PAWR, PAX3, PAX4, PCBP1, PCBP2, PCGF2, PDX1, PGR, PHB2, PHF12, PHF8, PIAS1, PIAS3, PKNOX2, PLAU, PML, POU2F2, POU5F1, PPARA, PPARD, PPARG, PPARGC1A, PPARGC1B, PRAG1, PRDM1, PRDM2, PRKCB, PRKCD, PRKG1, PRKN, PSMD10, PSMD4, PTGES2, PTTG1, RARB, RBL1, REL, RELA, RELB, RNF20, RORC, RPL15, RPL21, RPS20, RPS25, RUVBL1, RXRA, SALL1, SIN3B, SIRT1, SIRT6, SMAD1, SMAD5, SMAD7, SMARCA1, SMARCA4, SMARCB1, SNAI1, SNAI2, SND1, SNED1, SOX1, SOX3, SOX4, SP1, SP3, SP4, SPI1, SPZ1, SQSTM1, SREBF1, SREBF2, SRF, SRSF1, SRSF2, STAG1, STAT3, STAT4, STAT5A, STAT5B, STAT6, SUPT6H, TAF5, TAF6, TAF9, TBL1X, TBL1XR1, TBR1, TBX18, TCEAL7, TCF20, TCF4, TCF7L2, TDG, TET3, TFAP2A, TFAP2C, TFAP2D, TFEB, TGFB1I1, THAP1, THRB, TOB1, TP53, TP63, TP73, TRIM27, TRIM28, TRIP4, TRRAP, TWIST1, TWIST2, USF1, USF2, VDR, VHL, WASHC1, WT1, XBP1, YAP1, YBX1, ZBTB2, ZBTB20, ZDHHC12, ZDHHC2, ZDHHC23, ZDHHC4, ZEB1, ZFP36, ZMIZ1, ZNF132, ZNF141, ZNF148, ZNF184, ZNF217, ZNF274, ZNF354A, ZNF382, ZNF395, ZSCAN26

Column: ACER-49-2470-s001.xlsx-Sheet1-Regulatory_Network_Analysis_for_Very_Heavy_Drinkers_Post_Induction_versus_Light_Drinkers_Post_Induction_for_RNA_Protein_and_RNA_Protein
Genes (41): AFF1, APOE, ATF6, CCND1, EHMT1, ELL2, ESR1, FOXG1, FOXP1, GTF2B, GTF2E1, GTF2F1, HIF1A, HOXC6, ID1, KLF3, KMT2D, MAD1L1, MAFK, MAP3K2, MED1, MTA3, MYOD1, NMI, NOS3, ONECUT1, PAX5, PRDM1, PSMD4, PSMD8, PTTG1, RIF1, RUVBL1, SMYD3, SNCA, SPIB, TCF7, TP53, XBP1, ZBED6, ZBP1
